Paper: PMC4028693
Gene lists read by software from the paper's tables and supplementary files (Rummagene). Names were converted to human gene symbols, whatever the organism studied; row order is not kept.

Column: v1.xml-Table_2-Subject
Genes (7): AMH, CYLD, ESCO2, FH, GC, GET1, MID1
